Source: Rummagene, which extracts columns of genes from supplementary tables. Genes are given as human symbols even where the study used another organism, and not in the table's order.

Genes (72): ADA ADGRG1 ANGPT2 ARG1 CA9 CASP8 CCL17 CCL19 CCL2 CCL20 CCL23 CCL3 CCL4 CCL7 CD244 CD27 CD274 CD28 CD4 CD40 CD40LG CD5 CD70 CD83 CD8A CRTAM CSF1 CX3CL1 CXCL1 CXCL10 CXCL11 CXCL13 CXCL5 CXCL8 CXCL9 DCN EGF FASLG FGF2 GZMA GZMB GZMH HGF ICOSLG IL10 IL12RB1 IL18 IL4 IL5 IL6 IL7 KDR KLRD1 LAMP3 MMP12 MMP7 NCR1 NOS3 PDCD1 PDCD1LG2 PGF PTN TEK TNFRSF12A TNFRSF21 TNFRSF4 TNFRSF9 TNFSF10 TNFSF12 TNFSF14 VEGFA VEGFC
Column: 41467_2022_29235_MOESM9_ESM.xlsx-Feature_Frequencies_mean-Feature; 41467_2022_29235_MOESM9_ESM.xlsx-Feature_Frequencies_sd-Feature; 41467_2022_29235_MOESM9_ESM.xlsx-Feature_Frequencies_p-val-Feature; 41467_2022_29235_MOESM9_ESM.xlsx-Feature_Coefficients_mean-Feature; 41467_2022_29235_MOESM9_ESM.xlsx-Feature_Coefficients_sd-Feature; and 22 more
Caption: consistent with previously published data from this case-control study14 and the Southern Community Cohort Study1**5**  Supplementary Data 5

Genes (55): ADA ADGRG1 ANGPT2 ARG1 CA9 CCL19 CCL20 CCL23 CCL3 CCL4 CD244 CD27 CD4 CD40 CD5 CD70 CD83 CD8A CRTAM CSF1 CX3CL1 CXCL10 CXCL11 CXCL13 CXCL9 DCN GZMA GZMB GZMH HGF ICOSLG IL10 IL12RB1 IL18 IL6 IL7 KDR KLRD1 LAMP3 MMP12 MMP7 NCR1 NOS3 PDCD1 PGF PTN TEK TNFRSF12A TNFRSF21 TNFRSF4 TNFRSF9 TNFSF12 TNFSF14 VEGFA VEGFC
Column: 41467_2022_29235_MOESM10_ESM.xlsx-Fig_2-Unnamed_1

Genes (5): CCL2 CXCL1 CXCL11 CXCL5 NCR1
Column: 41467_2022_29235_MOESM10_ESM.xlsx-Fig_4b-Unnamed_1

Genes (19): ADA CCL23 CD4 CD70 CD8A CXCL1 CXCL10 CXCL11 FGF2 GZMA GZMB IL7 KDR KLRD1 MMP7 PGF PTN TNFRSF9 VEGFC
Column: 41467_2022_29235_MOESM10_ESM.xlsx-Fig_7a_pval-Unnamed_1; 41467_2022_29235_MOESM10_ESM.xlsx-Fig_7a_freq-Unnamed_1

Genes (19): ADA CCL23 CD4 CD70 CD8A CXCL1 CXCL10 CXCL11 FGF2 GZMA GZMB IL7 KDR KLRD1 MMP7 PTN TNFRSF9 TNFSF12 VEGFC
Column: 41467_2022_29235_MOESM10_ESM.xlsx-Fig_7b_coef-Unnamed_1; 41467_2022_29235_MOESM10_ESM.xlsx-Fig_7b_pval-Unnamed_1

Genes (81): ADA ADGRG1 ANGPT1 ANGPT2 ARG1 CA9 CCL13 CCL17 CCL19 CCL2 CCL20 CCL23 CCL3 CCL4 CCL7 CCL8 CD244 CD27 CD274 CD28 CD4 CD40 CD40LG CD5 CD70 CD83 CD8A CRTAM CSF1 CX3CL1 CXCL1 CXCL10 CXCL11 CXCL12 CXCL13 CXCL5 CXCL8 CXCL9 DCN EGF FASLG FGF2 GZMA GZMB GZMH HGF HMOX1 ICOSLG IFNB1 IFNG IL10 IL12RB1 IL13 IL18 IL2 IL33 IL4 IL5 IL6 IL7 KLRD1 LAMP3 MMP12 MMP7 NCR1 NOS3 PDCD1 PDCD1LG2 PGF PTN TEK TNF TNFRSF12A TNFRSF21 TNFRSF4 TNFRSF9 TNFSF10 TNFSF12 TNFSF14 VEGFA VEGFC
Column: 41467_2022_29235_MOESM10_ESM.xlsx-Sup_Fig_2-Unnamed_1

Genes (10): ADGRG1 CCL23 CX3CL1 CXCL9 DCN MMP12 MMP7 PGF PTN TNFRSF12A
Column: 41467_2022_29235_MOESM10_ESM.xlsx-Sup_Fig_4-Unnamed_1

Genes (17): ADA CCL23 CD4 CD8A CXCL10 CXCL8 GZMA IL7 KLRD1 MMP12 MMP7 PDCD1LG2 PGF PTN TNFRSF21 TNFRSF4 TNFRSF9
Column: 41467_2022_29235_MOESM10_ESM.xlsx-Sup_Fig_8a_freq-Unnamed_1; 41467_2022_29235_MOESM10_ESM.xlsx-Sup_Fig_8a_pval-Unnamed_1

Genes (17): ADA CCL23 CD4 CD40LG CD8A CXCL10 CXCL8 GZMA KLRD1 MMP12 MMP7 PDCD1LG2 PGF PTN TEK TNFRSF21 TNFRSF9
Column: 41467_2022_29235_MOESM10_ESM.xlsx-Sup_Fig_8b_pval-Unnamed_1; 41467_2022_29235_MOESM10_ESM.xlsx-Sup_Fig_8b_coef-Unnamed_1

Paper: PMC8975871
